Paper: PMC9122932 (part 17 of 23)
Gene lists read by software from the paper's tables and supplementary files (Rummagene). Names were converted to human gene symbols, whatever the organism studied; row order is not kept.

Column: 41598_2022_12610_MOESM2_ESM.xlsx-Supplementary_Table_S11-Unnamed_373
Caption: of patients in the BKT cohort are shown in Table 1 and Supplementary Table **S1**  Supplementary Tables
Genes (5): CXCR2, ANKLE2, BECN1, FNIP2, ATM

Column: 41598_2022_12610_MOESM2_ESM.xlsx-Supplementary_Table_S11-Unnamed_374
Caption: of patients in the BKT cohort are shown in Table 1 and Supplementary Table **S1**  Supplementary Tables
Genes (5): GRAMD4, AQP1, PEA15, NEUROD1, SH3RF1

Column: 41598_2022_12610_MOESM2_ESM.xlsx-Supplementary_Table_S11-Unnamed_375
Caption: of patients in the BKT cohort are shown in Table 1 and Supplementary Table **S1**  Supplementary Tables
Genes (5): FLNA, IL10, HYAL2, NF1, USP28

Column: 41598_2022_12610_MOESM2_ESM.xlsx-Supplementary_Table_S11-Unnamed_376
Caption: of patients in the BKT cohort are shown in Table 1 and Supplementary Table **S1**  Supplementary Tables
Genes (5): DIP2A, NFATC4, TRADD, PTPN1, IL13

Column: 41598_2022_12610_MOESM2_ESM.xlsx-Supplementary_Table_S11-Unnamed_377
Caption: of patients in the BKT cohort are shown in Table 1 and Supplementary Table **S1**  Supplementary Tables
Genes (5): PTPN2, ILK, ARL6IP1, NGF, URI1

Column: 41598_2022_12610_MOESM2_ESM.xlsx-Supplementary_Table_S11-Unnamed_378
Caption: of patients in the BKT cohort are shown in Table 1 and Supplementary Table **S1**  Supplementary Tables
Genes (5): RIPK1, IDO1, NGFR, FLT3, TRIB3

Column: 41598_2022_12610_MOESM2_ESM.xlsx-Supplementary_Table_S11-Unnamed_379
Caption: of patients in the BKT cohort are shown in Table 1 and Supplementary Table **S1**  Supplementary Tables
Genes (5): ARHGEF9, ING2, BAK1, CRADD, NKX3-1

Column: 41598_2022_12610_MOESM2_ESM.xlsx-Supplementary_Table_S11-Unnamed_380
Caption: of patients in the BKT cohort are shown in Table 1 and Supplementary Table **S1**  Supplementary Tables
Genes (5): HRK, NQO2, INS, FLT3LG, CCAR2

Column: 41598_2022_12610_MOESM2_ESM.xlsx-Supplementary_Table_S11-Unnamed_381
Caption: of patients in the BKT cohort are shown in Table 1 and Supplementary Table **S1**  Supplementary Tables
Genes (5): PDX1, PHLPP1, NMT1, TNFSF12, PTPRC

Column: 41598_2022_12610_MOESM2_ESM.xlsx-Supplementary_Table_S11-Unnamed_382
Caption: of patients in the BKT cohort are shown in Table 1 and Supplementary Table **S1**  Supplementary Tables
Genes (5): FLT4, TNFSF10, IRAK1, NODAL, BAX

Column: 41598_2022_12610_MOESM2_ESM.xlsx-Supplementary_Table_S11-Unnamed_383
Caption: of patients in the BKT cohort are shown in Table 1 and Supplementary Table **S1**  Supplementary Tables
Genes (5): FADD, MCF2L, NOTCH1, ITGA6, SELENOK

Column: 41598_2022_12610_MOESM2_ESM.xlsx-Supplementary_Table_S11-Unnamed_384
Caption: of patients in the BKT cohort are shown in Table 1 and Supplementary Table **S1**  Supplementary Tables
Genes (5): TNFRSF10B, IRF7, NOTCH2, TRIM2, QARS1

Column: 41598_2022_12610_MOESM2_ESM.xlsx-Supplementary_Table_S11-Unnamed_385
Caption: of patients in the BKT cohort are shown in Table 1 and Supplementary Table **S1**  Supplementary Tables
Genes (5): NTRK1, TNFRSF10A, AR, ARHGEF12, RAD9A

Column: 41598_2022_12610_MOESM2_ESM.xlsx-Supplementary_Table_S11-Unnamed_386
Caption: of patients in the BKT cohort are shown in Table 1 and Supplementary Table **S1**  Supplementary Tables
Genes (5): NTRK3, RAF1, PPP1R13B, NRP1, ISL1

Column: 41598_2022_12610_MOESM2_ESM.xlsx-Supplementary_Table_S11-Unnamed_387
Caption: of patients in the BKT cohort are shown in Table 1 and Supplementary Table **S1**  Supplementary Tables
Genes (5): RB1, ITGA5, ARHGEF18, CFLAR, NTSR1

Column: 41598_2022_12610_MOESM2_ESM.xlsx-Supplementary_Table_S11-Unnamed_389
Caption: of patients in the BKT cohort are shown in Table 1 and Supplementary Table **S1**  Supplementary Tables
Genes (5): NCSTN, P2RX1, BCL10, BCL2A1, ITGB1

Column: 41598_2022_12610_MOESM2_ESM.xlsx-Supplementary_Table_S11-Unnamed_390
Caption: of patients in the BKT cohort are shown in Table 1 and Supplementary Table **S1**  Supplementary Tables
Genes (5): ADNP, RELA, P2RX7, ARAF, NOL3

Column: 41598_2022_12610_MOESM2_ESM.xlsx-Supplementary_Table_S11-Unnamed_391
Caption: of patients in the BKT cohort are shown in Table 1 and Supplementary Table **S1**  Supplementary Tables
Genes (5): ATP13A2, DPF2, ITPKB, G0S2, ACVR1

Column: 41598_2022_12610_MOESM2_ESM.xlsx-Supplementary_Table_S11-Unnamed_392
Caption: of patients in the BKT cohort are shown in Table 1 and Supplementary Table **S1**  Supplementary Tables
Genes (5): SIRT5, HIP1R, NOX4, RET, JAK2

Column: 41598_2022_12610_MOESM2_ESM.xlsx-Supplementary_Table_S11-Unnamed_393
Caption: of patients in the BKT cohort are shown in Table 1 and Supplementary Table **S1**  Supplementary Tables
Genes (5): BCL2L1, PAK2, JAK3, SIRT4, BMF

Column: 41598_2022_12610_MOESM2_ESM.xlsx-Supplementary_Table_S11-Unnamed_394
Caption: of patients in the BKT cohort are shown in Table 1 and Supplementary Table **S1**  Supplementary Tables
Genes (5): SIRT1, JUN, PAK3, BCL2L2, CREB3L1

Column: 41598_2022_12610_MOESM2_ESM.xlsx-Supplementary_Table_S11-Unnamed_395
Caption: of patients in the BKT cohort are shown in Table 1 and Supplementary Table **S1**  Supplementary Tables
Genes (5): BCL3, DRAXIN, ARHGEF4, PDCD5, ZFPM2

Column: 41598_2022_12610_MOESM2_ESM.xlsx-Supplementary_Table_S11-Unnamed_396
Caption: of patients in the BKT cohort are shown in Table 1 and Supplementary Table **S1**  Supplementary Tables
Genes (5): EDA2R, ARHGEF3, ARHGEF2, ITGB3BP, ARF4

Column: 41598_2022_12610_MOESM2_ESM.xlsx-Supplementary_Table_S11-Unnamed_397
Caption: of patients in the BKT cohort are shown in Table 1 and Supplementary Table **S1**  Supplementary Tables
Genes (5): RPL11, NOG, KDR, PAWR, RYBP

Column: 41598_2022_12610_MOESM2_ESM.xlsx-Supplementary_Table_S11-Unnamed_398
Caption: of patients in the BKT cohort are shown in Table 1 and Supplementary Table **S1**  Supplementary Tables
Genes (5): NHERF1, KIR3DL2, RPL26, FIS1, TARDBP

Column: 41598_2022_12610_MOESM2_ESM.xlsx-Supplementary_Table_S11-Unnamed_399
Caption: of patients in the BKT cohort are shown in Table 1 and Supplementary Table **S1**  Supplementary Tables
Genes (5): CALHM2, HEY2, KIT, RPS3, ATP5IF1

Column: 41598_2022_12610_MOESM2_ESM.xlsx-Supplementary_Table_S11-Unnamed_400
Caption: of patients in the BKT cohort are shown in Table 1 and Supplementary Table **S1**  Supplementary Tables
Genes (5): RPS27L, ARG2, SCRIB, EIF2AK3, RPS6KB1

Column: 41598_2022_12610_MOESM2_ESM.xlsx-Supplementary_Table_S11-Unnamed_401
Caption: of patients in the BKT cohort are shown in Table 1 and Supplementary Table **S1**  Supplementary Tables
Genes (5): KRAS, MAPK8IP1, CLCF1, RPS7, NDUFA13

Column: 41598_2022_12610_MOESM2_ESM.xlsx-Supplementary_Table_S11-Unnamed_402
Caption: of patients in the BKT cohort are shown in Table 1 and Supplementary Table **S1**  Supplementary Tables
Genes (5): BDKRB2, MAGED1, RHOA, GAL, FOS

Column: 41598_2022_12610_MOESM2_ESM.xlsx-Supplementary_Table_S11-Unnamed_403
Caption: of patients in the BKT cohort are shown in Table 1 and Supplementary Table **S1**  Supplementary Tables
Genes (5): APH1A, KRT18, BDNF, BAG5, NNT

Column: 41598_2022_12610_MOESM2_ESM.xlsx-Supplementary_Table_S11-Unnamed_404
Caption: of patients in the BKT cohort are shown in Table 1 and Supplementary Table **S1**  Supplementary Tables
Genes (5): SORT1, CD44, PRAME, TMIGD1, UTP11

Column: 41598_2022_12610_MOESM2_ESM.xlsx-Supplementary_Table_S11-Unnamed_405
Caption: of patients in the BKT cohort are shown in Table 1 and Supplementary Table **S1**  Supplementary Tables
Genes (5): ST18, S100A8, MAPK8IP2, ING4, GFRAL

Column: 41598_2022_12610_MOESM2_ESM.xlsx-Supplementary_Table_S11-Unnamed_406
Caption: of patients in the BKT cohort are shown in Table 1 and Supplementary Table **S1**  Supplementary Tables
Genes (5): DDAH2, S100A9, PDCD1, NUGGC, HERPUD1

Column: 41598_2022_12610_MOESM2_ESM.xlsx-Supplementary_Table_S11-Unnamed_407
Caption: of patients in the BKT cohort are shown in Table 1 and Supplementary Table **S1**  Supplementary Tables
Genes (5): SCN2A, CD74, TNFRSF12A, ZNF346, PRAMEF12

Column: 41598_2022_12610_MOESM2_ESM.xlsx-Supplementary_Table_S11-Unnamed_408
Caption: of patients in the BKT cohort are shown in Table 1 and Supplementary Table **S1**  Supplementary Tables
Genes (5): BCLAF1, CASP14, PDCD2, PRAMEF8, BID

Column: 41598_2022_12610_MOESM2_ESM.xlsx-Supplementary_Table_S11-Unnamed_409
Caption: of patients in the BKT cohort are shown in Table 1 and Supplementary Table **S1**  Supplementary Tables
Genes (5): IP6K2, PRAMEF17, HEBP2, RB1CC1, CX3CL1

Column: 41598_2022_12610_MOESM2_ESM.xlsx-Supplementary_Table_S14-Unnamed_2
Caption: of patients in the BKT cohort are shown in Table 1 and Supplementary Table **S1**  Supplementary Tables
Genes (254): CNN1, CDKN1C, SLC25A20, ARL1, ABCB9, GZMK, AGTR2, AMPD1, CCL13, PTPRC, KIR3DL2, FXN, ADH5, APOBEC3G, NR4A3, ACHE, CBR3, ABCA6, DHX8, CDK1, RERE, CACNB1, COPB1, KRIT1, SCGB2A2, CD40, FCN1, AFM, CD5L, ACTA2, ABCB4, ARG1, CTSW, ANGPT2, DSG3, ADCY3, ABCB7, AAMP, CDH15, ACAN, CSF3R, CD6, CAMLG, ADAM33, CA6, MS4A2, HRH1, TRD, DRAXIN, FCER1A, ADAM28, TNFSF8, ALKBH6, EPHA3, ABCA3, C3AR1, CD33, CD8A, BIK, BIN2, IL5, ARAF, BACH2, BLVRA, ALOX12, NQO1, CTLA4, FASLG, ATIC, ART1, CCR7, ABO, ENTPD2, RPN2, CLCN7, CA8, APAF1, APOC3, AK1, CSHL1, AMBN, AIF1, CD34, ADM, BMX, IFNG, AADAC, CLDN4, KLRD1, C1QA, BDKRB2, ACTA1, CCNG1, BUB1B, ACVRL1, CHD4, ATP8B4, CRHBP, COX6C, BANK1, GPR15, DCT, CAV3, IL2RB, CD40LG, GP1BA, CD28, CA1, TNFRSF17, TBX21, ALCAM, ACP5, AVP, ABL2, CASP5, CCR2, ALDOC, NCR1, APBB1, CXCR5, ALPL, CD3E, ARHGAP22, ADSL, APLNR, ACYP2, CCNT2, ADSS2, CD70, BCL2A1, BFSP1, IGFBP4, RUNX2, AHCY, ATP5PF, TRA, BMPR1A, ACADL, ACTN2, CD4, NKG7, CASP8, IRF8, CALM1, COPA, CCR5, CD5, PRKCQ, CD163, CD1A, CDC14A, ADARB2, FLT1, EVC, APOC1, CCR3, ADRA2B, FOXP3, AZU1, IL21R, AIRE, CHRNE, CD80, CD3G, CCR4, CCL20, CD27, CD19, ADH1B, ARHGAP6, DUSP4, ADCY8, FLT4, ALPI, RHOA, CA4, F3, CD160, CDH6, CHI3L2, FGF7, CALML3, APCDD1, AK2, CLC, ANXA3, ADRA1D, CSNK1A1, PMCH, BLK, CEACAM3, CD93, ACACB, CD244, DCTD, ARF4, BGN, IL2RA, CENPA, CD1B, ADAMDEC1, BARX2, ANKRD55, AP1G1, CD1C, ALOX15, ACADVL, ABCF1, BCL11B, ADAMTS3, AMHR2, IL17A, HTR7, GZMH, FLT3, FLNB, GZMB, ADAMTS17, MS4A1, COX10, CDK4, ATP6V1C1, CD2, CD84, ADCYAP1R1, ARCN1, PGGHG, TOR1A, MS4A3, MARCO, PHKG1, ICOS, CEACAM8, ADAM8, GJA4, CDH5, CD8B, SFN, ABCD2, COL10A1, ACTG1, ABAT, ACP2, ASGR2, CLK1, ADD1, ACRV1, ACAP1, ALAS2, ADAP2, BAD, CD3D, ADORA3, COL1A1

Column: 41598_2022_12610_MOESM2_ESM.xlsx-Supplementary_Table_S14-Unnamed_3
Caption: of patients in the BKT cohort are shown in Table 1 and Supplementary Table **S1**  Supplementary Tables
Genes (301): ATOX1, CD3D, GP1BA, FLT4, BLK, CCL19, COL11A1, CD3E, GDNF, C1QA, BRSK2, F3, BMX, ANXA11, LTA, CD5L, CCNT2, ACTN2, FCGR3B, ALCAM, LAG3, ADPRH, ACACB, ATM, GNLY, CCL2, AMPD1, LGALS1, CSTA, ADAT2, GJA4, CD5, ADH1B, FCN1, COPB1, ATP5PF, KIR2DL1, IL1A, ALDOC, CD1B, IL5, CDH5, CD3G, TACSTD2, COL3A1, CALM1, CD8A, FGR, CD1A, FMO1, CD209, ALAS2, FLT3, COL17A1, HYAL2, ADORA1, CD68, ACTL6A, S100A12, CALML3, ANKRD55, COPA, CETN2, BMPR1A, BCS1L, PHKG1, CD48, ACTA1, CHRNE, CLCN2, IL2RB, DNASE1L3, COMP, KLRG1, CD8B, CSF1R, CD2, IL17RA, CD247, DSC2, ADRA2B, CAPZB, SLC25A6, CLDN4, ADCY2, EXTL1, ADAM28, FTL, CA6, SMAD5, BMP8B, AIM2, CEACAM3, MLANA, LRBA, ADH5, ACP5, CD86, CSTF1, AMD1, CEBPE, MMP17, CD72, ACVR2B, ITM2A, CD1C, CCL5, CXCL13, CLCN1, PF4V1, F13A1, ANXA1, EPB42, ACE, C7, MS4A1, F2RL2, TIE1, APLN, AVP, ABCD1, SLC31A1, CCR8, DEFA4, CD6, CCR1, GNG3, ARSB, AQP9, ACTG2, CDC27, CCR5, ACP2, ASGR2, ADSS2, ADCY3, NCR1, ABCD2, TNFRSF17, FCGR3A, APOL6, EDN2, CD40LG, ADRA1B, CCR3, ALOX15, ATP1A3, CD1E, RHOA, ART4, CD33, CBR3, CASQ2, CAPN3, CX3CR1, CTLA4, CPA3, KLRD1, BST2, CD79A, BRCA1, TPSAB1, KIR2DL3, AP1S1, APOBEC3A, GPR25, CXCL5, CXCL10, CBL, CASP5, FCAR, APOA1, TCL1A, AK1, CXCR3, ADH1A, ARF4, IL13, ARL1, CLC, ACAT1, C8G, SLAMF1, CD28, SFN, DNTT, CSF3R, APAF1, BCL11B, CCNB1, CSF2, XCL2, CD7, BTK, ARF5, ALDOA, RARA, TARP, FKTN, ADCY8, BLVRA, ALPL, ADRA2A, ARHGAP6, COX6C, CRYGD, TNFRSF8, CETP, BANK1, DVL1, CXCR5, AZU1, CFAP410, CRHBP, CDKN1C, ATP2A2, ASPN, ALOX12, ARR3, IL2RA, ALK, SELE, ADAMDEC1, C1QB, EOMES, CCR7, CD52, FUT7, AP1B1, BIRC3, HAVCR2, CD19, CDH3, BPI, FASLG, C5AR1, FOXP3, DRP2, EEF1D, RRAD, CDK4, ANGPT2, GZMA, ACADS, EVC, MS4A2, ELN, CD4, CA4, CENPE, GJB5, ATP5MC3, CDH15, MS4A3, CCL8, PRMT2, DDOST, CASP8, IL3RA, ACADL, AMHR2, CDH16, GZMB, CYC1, NPY5R, GATA1, DPT, CD37, CTSW, GZMH, HAS1, ACADVL, BAD, CSHL1, AGAP4, HBD, ALOX15B, SPON2, AHI1, PCCB, CA1, CHIT1, AGTR2, DLAT, GIPR, NPL, LPAR4, KLRF1, AIF1, STPG4, ANXA3, ADRB2, BMP3, PTGDR, ENTPD3, ASPA, ATP1A2, CD27, IFNG, CCR4, ACAN

Column: 41598_2022_12610_MOESM2_ESM.xlsx-Supplementary_Table_S14-Unnamed_4
Caption: of patients in the BKT cohort are shown in Table 1 and Supplementary Table **S1**  Supplementary Tables
Genes (339): CACNB1, C1QB, FMNL1, CDH15, ARHGAP6, HLA-DOB, LAG3, ATP1B1, PTPN4, AP2S1, CYBB, IL2RA, AGXT, ARNT, COL10A1, CHRNG, MS4A3, DNAJB1, S100G, LIM2, CD1E, FKBP2, FKTN, CD48, ALDH9A1, CD72, TNFRSF8, CD70, USP9Y, ATR, FGFBP2, PF4V1, ADH5, GPD1, CA8, ADRA2B, RHOG, PI4KB, IL12B, ANGPT4, ASPA, BCL6B, RANGAP1, PLA2G5, CD53, ANXA11, CSTA, AMIGO2, CD28, ANXA1, ANXA3, CSNK1A1, ANK2, GYPA, CD34, CD8A, KIR2DL3, SFN, FCAR, CAMP, MAPK12, CD3G, ELF3, CX3CR1, CTLA4, CCR4, SMAD5, CCKAR, KIF22, HSD11B1, PTGDR, TIE1, KCNN3, F13A1, GLB1, CD55, PGGHG, GPR27, FXN, BGN, CD19, DNTT, EOMES, RORC, CEACAM3, SELE, MUSK, HTR2B, AVP, CCR6, CDK7, FABP7, CCL5, BMX, GZMA, ADSL, AGAP4, AEBP1, CXCR5, CD37, GSDME, GSTM5, CD79B, AMD1, GABRR2, PHKG1, ARCN1, BMP3, KMO, EMCN, ADH1A, ARHGAP15, CD5L, IFNG, DNASE1L3, ALCAM, PF4, CACNA1F, IL5, CRX, INSM1, BACH2, AQP9, COPB1, GZMB, H1-3, DSG3, BEST1, C1QA, FOXD1, CAPN3, FLT4, SPMIP5, AQP8, KIR3DL1, FDX1, TACSTD2, BCL2L11, APOBEC3A, FCER2, KDR, DLAT, BCL2A1, BLVRA, ANXA5, GP1BA, CD80, MAPK14, CD40LG, CCR3, IGLL1, ATP8B4, MAD2L1, ZNF747, PRSS8, CD22, RHAG, ARF4, C7, ARL1, KRT5, CD3E, CD86, ACTN2, AMPD1, PTGIS, APOC3, EPB42, CD6, CA4, GIPR, MLANA, CD1B, PRB3, ADH1C, SELP, MYF5, CXCR1, ANGEL1, SSX5, COMP, BIRC5, SELPLG, ALDOC, CASP5, FGR, CD4, C6, ART3, CD1A, ELN, HTR2A, TATDN2, TRPM1, RARA, GGCX, FCGR3B, BLK, ATP5MC3, CD84, IL13, CFP, DBI, CLC, EZR, CPA3, XCL1, ADRA2A, FCER1A, CCL8, GRB7, ANXA2, PDCD1LG2, SPTAN1, FUT7, CFAP410, BUB1, C5AR1, GZMK, CR1, ATP5PF, BMPR1A, ATP1B2, ITM2A, SNRPC, BPI, DNA2, CD244, HBD, CCNT1, CEACAM4, KLRD1, AK1, HAS1, C1QC, CCL13, ART4, ALK, SLC25A6, CCR5, CACNA1C, CD3D, FCN1, CD2, CNTFR, CCNC, CCR2, GNLY, AZU1, ANXA7, HLA-DOA, SCG5, ALOX15, CD5, ABCD1, ATOH1, CD247, DSC1, NDUFS4, IL16, RHOC, RHOA, CDKN1C, CD7, BNIP2, CXCL11, TOR1A, FPR3, ITGB5, CCL4, CNN1, CTSW, CALR, ALDH1A3, FLT3, DSC2, CSF1, CCR7, CLEC1A, ARSB, GPR183, PNMT, ADH6, CCT6A, AP2A2, FLT1, AIM2, COL14A1, EDN2, MYO7A, CHD4, CCL1, KLRK1, TNFSF8, ALOX15B, CD8B, CCR8, APOA1, ERC2, SSR1, CD1C, BARD1, GJA3, ALPL, CACNA1B, ERG, ALDOA, ACAT1, C8G, ATP6V1A, EEF1D, CYP19A1, PLCL1, COL6A1, H3-3B, FLNB, FGB, APBB2, CENPF, COL17A1, ATP6V0C, ALOX5, MS4A1, CSF2, CASP8, FASLG, ACP5, DYNC1LI2, DCTD, ARVCF, PLS3, ASGR2, CD27, CRHBP, APLP1, LCP2, CLEC4E, VWF, CSF1R

Column: 41598_2022_12610_MOESM2_ESM.xlsx-Supplementary_Table_S14-Unnamed_5
Caption: of patients in the BKT cohort are shown in Table 1 and Supplementary Table **S1**  Supplementary Tables
Genes (352): BRCA1, VWF, SELP, CAPN3, AP2M1, SPIB, DOK5, P2RX1, ADH1A, IL1A, BUB1, CCL19, CAMLG, CD1B, MPL, GJA3, PSMD3, SOX18, PTPN4, CCNA2, COL11A1, ATP6V1C1, ODC1, FPR2, GZMA, CHRNE, GPLD1, SMARCC2, GRIK4, SPTA1, CSHL1, CD19, CCL20, ANXA11, MASP1, HEXA, PLP2, DNTT, ATP6V0C, CDH15, BPI, MS4A3, CCR7, FOLR2, ERCC1, GYPB, ATF1, BMP2K, CXCL9, CD5L, TMEM11, ADPRH, DSC3, C8A, DBI, LAD1, F3, CD28, CASQ2, CCR3, ATP1B3, POLR2G, TACSTD2, SOD1, GDPD5, LIMK1, ADH6, HTR7, ANXA5, GBP5, CTLA4, KCNQ2, MSR1, COL6A2, CCR5, CCL8, CXCR3, SLPI, BANK1, TRADD, CD79A, IRF3, FKTN, FCAR, KDR, DRP2, EPYC, TNFSF8, DCTD, PLA2G6, ARF1, CACNA1C, CCR8, EXTL1, TSPO, GAPDH, ATP1A3, SELE, AVP, KRT2, GYPE, AP1M2, PLS3, ATP5PF, CHRNB2, CXCR5, PDE6H, DSC1, FCN1, TIE1, CTSG, GPD1, KRT14, CCL21, LTC4S, CRHBP, CD247, KRT1, AP2S1, ADH1B, GLG1, BMP6, CTSK, PRF1, CD3D, CAPRIN1, ATP6V0A1, H2BC3, DPT, DRAXIN, CD8B, BMPR1A, ARPC1A, IL12B, FGF7, GZMM, MS4A1, PTGDR, CD7, HOXA11, ANGPT2, ADH1C, DCTN1, GZMB, SLC35D1, GSTM5, DEFA4, DDX1, PNOC, BHLHE41, FZD2, BCL2A1, CXCR2, SULT1C2, CBL, GPR25, HIC1, LAG3, MYH7, CD69, EFNA1, CD1E, CYP27B1, CCR1, KIR3DL2, MS4A4A, CACNB1, DLAT, CENPE, COL3A1, ART4, BMP8B, CD3E, IL13, SFN, XCL1, CYP19A1, CX3CR1, PLA2G1B, DHX15, FAM111A, DR1, CALML3, COMP, ASPA, S100A12, CD4, GYPA, ART1, FABP7, ALOX15B, APCDD1, ANO9, CD2, HUS1, PLCL1, MERTK, CLEC10A, NR2E3, ARF5, DDOST, C7, KYNU, PTGER4, GPR15, MAD2L1, AKT2, FDX1, PRR5, CXCR6, DSG3, FCGR3B, PDE6G, IL3RA, CCL13, FPR3, ALCAM, ASGR1, ERN1, ARHGAP4, CCR6, ABCD1, CD22, ANXA7, CACNA1B, APOC3, CCL17, AFM, CD37, KIF22, MUSK, SYPL1, BACH2, COPA, BAG2, PCNX1, NMUR1, CD80, GDNF, AMPD1, CD6, RNASE2, ALK, CDKL5, DAB1, CD8A, FOXF1, BMX, CTSW, ZNF236, ERC2, OCA2, HDC, ATP2B2, MYBPH, HYAL2, LPAR4, ITGB4, GZMK, BTNL8, TRAT1, HCRTR1, RARA, CD1A, CASP8, IL16, ATP6V1E1, ITK, ERG, HDLBP, GJB5, PCNT, ISLR, PRSS8, CRX, DIDO1, CCR4, PRKAG1, CD1C, DYNC1LI2, H3C1, CNN1, CA4, CDH9, CD3G, TOR1A, NFATC4, DES, ATP6V1A, CLDN5, EIF3E, CHGB, HP, SAMD3, DPAGT1, CCL5, TNFRSF17, IL18RAP, DNASE1L3, MPO, ATP5MC1, CACNA1F, IRF4, SLC25A20, CXCR1, CD40LG, CSF2RB, RENBP, FBXL20, BYSL, CPA3, GNLY, ENTPD2, CD38, PPM1B, ANXA1, CD79B, EPS15, NCR1, ARF4, CD5, C1orf54, CD27, FOXC2, PTPRCAP, FLT3, FCER2, ARL1, RGS1, APOD, KEL, IDH3A, RANGAP1, S100B, TMED1, LBP, IGLL1, CD52, RHOG, APOL3, DNAJB1, TEK, ARVCF, CCR2, KIR2DL4, BCL11B, ARHGAP6, COL4A1, RHOC, CSTA, SGCA, BGN

Column: 41598_2022_12610_MOESM2_ESM.xlsx-Supplementary_Table_S14-Unnamed_6
Caption: of patients in the BKT cohort are shown in Table 1 and Supplementary Table **S1**  Supplementary Tables
Genes (371): XCL1, CAV2, SERPINB5, FCGR3B, FEN1, PHOX2A, CD40LG, CSNK1D, CEACAM3, C8G, BTK, MYO16, ATOX1, C5AR1, SLAMF1, NPR1, HDC, NUBP1, ERN1, CD79A, H2BC3, ANXA3, CASP5, ASPA, COX4I1, CASP10, ELK1, ART3, APOL6, ARHGAP15, MMP19, GZMB, HCST, HAND2, ADRA1A, CD1B, CD3G, CD244, FANCG, ARSB, ATP1B2, BCL2L11, NXT1, CACNB3, CENPA, CAD, FCN1, ANXA5, HP, PILRA, VWF, LCK, LAMA5, ZNF16, CLTA, HMOX2, GPR15, MEFV, BST1, CTSK, DYNC1LI2, PLA2G7, SOX10, CRTAM, ATP6V1C1, GSTM5, CD8B, COL19A1, CKM, SPIB, CCND2, SMAD2, CSNK1A1, PGLYRP1, GLG1, C1S, DCC, LZTR1, DDOST, STXBP2, HADHA, KCNA5, GYPB, CSF3R, ATP7B, APOC3, KLRC3, CHIT1, TNFRSF17, ZAP70, GUCA1A, SSX3, CD22, IL5RA, AGT, HBB, SH2D1A, GDPD3, ARHGEF38, MYL4, CRYGD, KRT6B, CD52, INPP4A, ZMYM4, EEF1D, CD72, UPK3A, ART1, CDKL5, GPC4, ANXA2, ANPEP, ARID3A, GJB5, HTR2B, STAM, GPD1, KRT1, SELP, GZMK, FPR3, KCNJ13, ROBO4, ATP2A2, FBL, TIE1, CD80, CD27, MYL1, FGR, CD160, CETP, IL12RB2, LYL1, DSG3, DAB1, EPB42, EVI5, ARHGAP6, MSR1, SCT, ADH1B, KIR3DS1, FOLR2, EPYC, DHX15, RBL2, ATP5PF, CXCR2, BCL7A, TNFSF8, DCTN1, MMP17, PKD2L1, RUVBL2, HOXD1, ATP6V0C, TP53TG5, S100A10, CLIP1, COPA, BPI, ATP1B1, PLCL1, HBEGF, CSF2RB, ATP6V1G2, FGF7, CD3D, XCL2, IL3RA, KLRD1, ATF6B, DEFA4, STPG4, PF4V1, CD247, GZMH, CYP4F3, RAPGEF1, CYP19A1, AQP8, TSPO, CD28, PLS3, COL1A1, BANK1, CCL19, TKTL1, CACNA1C, KCNN3, GPR27, MS4A1, MS4A3, IGLL1, DR1, DLAT, LAMP1, SGCD, LBP, DNTT, KDR, CR2, SFN, CCL18, TPSB2, AVPR1A, IRF4, FOXI1, CCDC102B, CCL22, SNRPC, BEST1, AFM, FCER1A, CD79B, SLPI, GIPR, CCR7, BTF3, MNAT1, CD63, ASB16, HBD, CDH3, JAK3, CD1C, CAPZB, CEBPE, CRHBP, S100B, POU2F2, NEUROD2, DDX3X, CCL8, LY9, TMED7, FABP7, C3AR1, CCL13, MLLT1, NPAT, HAS1, ICA1, PTGIR, ITK, CAPN3, PRELP, CXCR6, HPGDS, PTGDR, CCNF, CCL14, PTPRJ, TACSTD2, DSC3, BUB1B, HLA-DQA1, NTRK1, GNG3, CD5, CASP8, CD37, DDX10, FLT3, KIR3DL1, BUB3, ANXA7, MYOG, NCK1, FOXP1, FCRL2, MYF5, DCN, GRSF1, GBA1, SYPL1, IL2RB, BLVRA, PFN2, ADH1C, ABCD1, CD300C, ISLR, ATP1B3, BMPR1A, P2RX1, PPM1B, KALRN, TRAPPC9, CCR8, RGS13, SIM1, CD8A, C1QB, ARHGEF15, FOXC2, KRT2, FDX1, CDH9, PHF10, CLIC2, ATP6V1A, EGFR, MPL, KLRB1, AVP, CEACAM1, RRM2, CCL17, HEXB, CD19, PSMA6, TNFRSF13B, CD1E, HYAL2, SSR4, CAMP, HOXA3, COLEC10, ASGR2, CPE, CLDN5, RPL10, NCR1, FOXD1, ZNF236, ERG, CYP27B1, FKBP2, SAMSN1, H3-3B, RHOA, FTL, BMX, CD6, ARF4, FPR2, PLIN1, DBI, CPA3, IL2RA, PLCG1, TBX21, REV1, ARNT, AURKA, CCNA2, CD3E, CTLA4, CLEC4A, H3C1, BMP8B, TOP6BL, C1QA, XIAP, SELE, CLEC3B, DSC1, B3GNT3, CCL4, HSPA6, CCR2, GYPE, CFP, CX3CR1, TNXB, SF1, ITGB4, ITGB6

Column: 41598_2022_12610_MOESM2_ESM.xlsx-Supplementary_Table_S14-Unnamed_7
Caption: of patients in the BKT cohort are shown in Table 1 and Supplementary Table **S1**  Supplementary Tables
Genes (391): CA8, COL14A1, CAMLG, LILRB4, PRMT2, FCGR3B, CD27, KCNA2, TBCC, CD7, STAM, LBP, HOXA11, ATP6V0C, GOLGA4, CRHBP, SELP, BRCA1, CNR1, CETP, RGS6, TNFSF8, CLCN7, FCER1A, CXCR3, GRIA3, NCAPD3, ASGR2, CPA3, ADAMTS12, GPR27, CELF4, POLD2, MEFV, BAD, SOX15, CLC, HOXA7, DHX9, BTN2A1, FXN, ATP1B2, AGTR2, MMRN1, FOLR2, PTTG1IP, CD180, CXCR1, VENTX, CXCR5, CCL8, PSD, PNOC, LIME1, CCL23, PRSS8, CDC20, MYBPH, IL1A, DDX47, RASSF4, EVPL, IPO5, CDH11, CCL13, GPR15, FDPS, DSC3, CST7, MASP1, GIPR, HSPA6, PRKAG1, KCNJ1, IDH3A, CEACAM8, CCR7, NFATC4, GPR4, EFNB1, CD79B, CD79A, AQP9, CD8B, GBA1, CD33, CD2, RNASE2, CCR10, SNPH, MYOM1, EPYC, DEFA4, CAMP, MYBPC2, BYSL, AVPR1A, DNAJB1, GPR171, HAUS3, GZMA, BCL11B, REC8, MS4A2, CD19, CENPI, HYAL2, DPAGT1, CCR6, CCDC102B, GRSF1, FOXJ1, CD37, ARL2, KLF12, APOD, HDC, ATP2A3, ATOX1, OCA2, RPS19, HTR2A, GYPE, NCR1, IL2RB, TTN, CCR1, UCP3, JAK3, C1QC, MAK, C3AR1, GREM1, IRF3, CD22, ATP6V0A1, CD5, BGN, ATP2A2, ROBO4, COXFA4, FCRL2, ASB16, BAG2, HAND2, CHRNB2, OGN, TKTL1, MPL, ATP1A2, CD80, CLEC1B, ISLR, NOVA2, RAPSN, IPCEF1, HAS1, AGT, KALRN, SPIB, ARHGEF15, CTSK, DSC1, CD1C, PCDH8, TYR, MSTN, CALM1, ART3, DIPK2B, CD63, ANXA2, CD1A, SOX10, CDK2AP1, COL17A1, GPR25, KIR3DS1, DEFA5, PLIN1, COLQ, KRT1, DOLK, CD38, TGM5, CLDN5, ALDH1A2, CD163, BCL2A1, GNAS, NPAT, CTLA4, BTF3, STAP1, FLT3, CD28, DNASE1L3, VWF, DNTT, OXA1L, COL3A1, GZMH, HPD, TNC, RPL3L, TRADD, ARSA, LHX1, CHIT1, PPP1R1A, CCL17, CRTAM, NMUR1, FEN1, BMP8B, PCDHA2, COPB1, KCNN3, MRPS2, ERCC1, CD4, PGLYRP1, LPAR4, FMO2, KIR3DL1, CAPN3, CD244, ERN1, IL5RA, CD6, DAGLA, KLRB1, C1S, CD1E, CTSG, CDH9, CISH, ENTPD2, SYCP1, CD3G, CAV1, ERCC3, C1QB, HBB, CD40LG, MS4A3, RNF216, SLAMF1, TNFSF18, CX3CR1, RNGTT, NPAS1, CFAP410, ERG, NDUFA8, FEZ1, CDH5, SERPINI2, PTK6, GPD1, KLRC4, KLRD1, NFKB1, TIE1, COL19A1, RRAS2, CXCL16, CACNA1E, GDF5, BPI, GOLGA3, FCAR, TNIP3, AGXT, GPC4, L1TD1, BLK, GSTM5, MYL4, SH2D1A, HMBS, MYL1, PNP, CSNK1G3, GGCX, BTK, MED1, SFN, ITGB6, HS3ST2, CSF3R, CD48, MCF2L2, MMP19, ESR2, BEND5, FGR, ACE, TNP2, ITGAX, EDN2, GJB5, GJD2, TRAT1, EEF1D, CD72, CCNF, CD9, COL1A2, F3, SGCA, ADH1C, DPT, SACM1L, CALR, ANXA3, TSPO, AXIN2, RHOC, AFM, MS4A1, C5AR2, P2RY13, ARHGAP6, CNMD, PLS3, CD34, CACNA1C, CAST, PCDH12, LILRA1, APOC3, KCNMB1, POLE2, PCCB, HEXA, SSR4, H4C6, CD8A, BACH2, KCNA5, MBD4, PRELP, CD247, IL18RAP, DSG3, VPREB1, NUP107, WRAP53, FKTN, CD86, KRT7, ATP6V1C1, ARCN1, HK3, AP1M2, TPM3, CCL18, FPR1, HEY1, RBMS1, CXCR2, IGLL1, CFP, EIF4E2, BST1, EIF2B2, ADAMTS8, IL26, MPO, SLC1A7, IL12B, CAV2, C1QA, FPR2, HIC1, CRABP1, CBLC, ERCC8, CD3D, PNMT, KLRK1, ARF3, PKP4, MYOD1, CD52, SNX2, ICOS, KLF1, NDUFA9, PTPN6

Column: 41598_2022_12610_MOESM2_ESM.xlsx-Supplementary_Table_S14-Unnamed_8
Caption: of patients in the BKT cohort are shown in Table 1 and Supplementary Table **S1**  Supplementary Tables
Genes (390): LRP2BP, CLNS1A, EPHB2, CUL7, ATP5MC1, COL4A1, ARF4, TP53TG5, GZMM, CDK1, EMCN, IL18RAP, CLEC14A, CCR4, GLUD1, KRT6B, HAS1, CCNG1, ERCC8, P4HB, CSNK1D, PPP2R1B, ITGAX, TCL1A, KRT2, BTK, ISLR, CRHBP, CCR6, RGS11, GZMK, PREPL, DUSP8, HDAC6, CRYGD, RNGTT, RHOA, ANKRD55, PDE6G, TFCP2, HS3ST2, CD5, ALDH1A2, IL16, LY6H, SEC24C, ATP2B3, HES2, NMUR1, ICOS, CCL19, CD6, ARRB1, RRP1B, TNFRSF8, ATF1, CD79B, COL3A1, CD3D, DRG2, EFNA2, PLIN1, FKTN, MSR1, TRAF1, TF, CD40LG, PAMR1, TCOF1, HNRNPAB, RGS9, LY86, PNOC, DENND1A, C3AR1, KRT6A, ZNF236, CD244, HAL, EREG, ATP2B2, STAR, PKD2L1, HNRNPL, GPR3, NR2F6, CCR3, SPTAN1, CD1E, RAD17, MMRN1, VPREB3, EPCAM, BCL11B, DSG3, C7, MEFV, PRKG1, HBB, ARL1, ZNRF4, PARN, CAV1, RARA, MYCT1, ASTE1, IBSP, SIM1, CD48, CR2, GNLY, BLK, FCAR, PNMT, GZMA, CTNNBL1, CAMP, DNAJB14, C5AR1, RPA3, FKBP15, GJB3, CD9, CD27, CACNB1, CEBPE, S1PR2, CETN2, UFC1, PHLDA2, SEMA6B, CD86, DNTT, CD1C, C11orf16, CTNNA3, TNFSF18, CD40, PIR, HSF4, RAMP3, SDC4, HAND2, CD80, PGK1, DNAJB1, PKMYT1, KSR1, ABCA6, RAPSN, SPATS2, DOK3, ERG, AGXT, LAD1, MICB, LRP4, CXCR6, CCL23, HIC1, BMP8B, INHBC, TREM1, MMP25, DCTN1, CDKN3, PRDM4, RUNX3, COL14A1, IL2RA, ST3GAL1, RGS6, ITGA9, AIMP1, TEC, KLRD1, NUP98, RHOC, FCER1A, PRELP, HDC, CBLC, CACNB4, CETP, CFP, TSPO, CD33, IL1A, HDLBP, SLC4A1, BMPR1A, C8G, ZBTB32, SCT, BMP4, ROBO4, CCR9, VWF, DPEP2, ELK1, STUB1, KPNB1, B4GALT6, GZMH, BUB1, RCAN3, PLP2, ATP6V1C1, DNMT1, GP6, KCNA5, PLXDC1, GSTM5, SCAMP2, MYOG, GPR15, FCGR3B, CTSW, NDUFS5, SPIB, CDK5R1, COXFA4, CCR2, BANK1, HOXA10, FEZ2, MYBPC1, PLCL1, BNIP2, GPR137B, CDK4, RBL2, PPWD1, LAPTM4B, RYR3, PTGDS, CEP55, NCR1, BAG3, CXCR1, GLRX5, PTPN6, CLDN5, NFATC4, SSR1, CD2, SLC1A2, CTLA4, CD72, BPI, KDR, HTR3A, CPNE9, SULT2B1, HLA-DQB2, CLC, SP140, GRSF1, CD247, PPM1G, SERPINH1, LIM2, CPA3, GOLGA4, MYL11, FPR2, MTRF1, CCL24, CD300A, NCKAP1, CAMLG, ATP2A3, SIGLEC5, CXCR2, GZMB, AUP1, CALR, CCL18, IDUA, ADAMDEC1, FIBP, C4BPA, PTGDR, CD2AP, CD63, HORMAD1, SEC14L5, GABRA6, CSF2RB, ELANE, FLT4, IL5RA, TYRP1, GPR171, ALDOB, CRTAM, TACO1, CSTA, FKBP2, CD22, PRG2, KIF5A, CCL17, CD19, CLEC10A, HOXD1, GTF3C1, MBD4, CRMP1, GRM6, S100A12, CD28, C1QB, CD3E, HCK, TSPAN32, KLRB1, NXT1, TRIM27, CD8B, KLHL26, CASP5, GPR25, CPE, TPP1, SHQ1, DPT, FZD2, FTL, C1QC, MB, CLU, ARG1, AIF1, CD37, TFEC, SEMA3F, CLEC11A, MMRN2, FPR3, CCR7, MARCHF6, HTR2B, LBP, ATP6V1A, USF1, KIF26B, LAG3, LIMS1, CASP10, IGBP1, CCL13, CEACAM1, GRK6, AHSG, SLC30A5, LY9, OGN, FCMR, ATP6V1E1, PLA2G5, FOXC2, GYPA, RHOG, SFN, MYF5, FOXD2, FGFBP1, AFM, NKG7, MYL4, RALA, ATP2A1, ACTL6B, ATP1A2, MS4A1, ARHGEF15, TLR7, CAMK2A, VPS52, ESYT1, CYP19A1, IPCEF1, LAIR2, LPAR4, RUNX1, HBD, PRTN3, CD79A, PCNT
